Source: Rummagene, which extracts columns of genes from supplementary tables. Genes are given as human symbols even where the study used another organism, and not in the table's order.

Genes (6): PRB1 PRB2 PRB3 PRB4 PRH1 PRH2
Column: mmc1.docx-1-Table_S2_Genotyped_PRH1_PRH2_and_PRB1-4_SNPs_and_conservation_in_P1_P4a_and_P6_genotypes_1
Caption: Supplementary material

Paper: PMC5832611
